Paper: PMC8059806 (part 52 of 52)
Gene lists read by software from the paper's tables and supplementary files (Rummagene). Names were converted to human gene symbols, whatever the organism studied; row order is not kept.

Column: pone.0249406.s001.xlsx-6532-Unnamed_1
Genes (499): AACS, AARD, ABCC5, ACAD9, ACP2, ADAMTSL1, ADAMTSL2, ADCY6, ADCY7, ADI1, ADRB3, AFTPH, AGAP2, AKT1, ALDH4A1, ALDH7A1, ANKRD26, ANKRD39, ANKRD40, ANKS1A, ANO1, ANXA5, AP1B1, AP1G1, APLNR, ARHGAP1, ARMC6, ASAP1, ASIC3, ATF3, ATG4B, ATG4D, ATOH1, ATP13A2, ATP2A3, ATP6V0E2, ATP6V1E1, AXIN1, BCKDK, BEST1, BET1L, BLK, BNIP1, BNIP3, BRD3, BTRC, C1QTNF1, CA13, CALCR, CALY, CAMK2N2, CAP1, CAPS, CAST, CBFA2T2, CC2D1A, CCDC106, CCDC116, CCDC120, CCDC69, CCDC77, CCDC92, CCDC97, CCM2, CD46, CDC42BPG, CDC6, CDK16, CDK18, CDKN2B, CDPF1, CEACAM19, CEMIP2, CHERP, CHMP6, CHST10, CHST13, CLDN11, CLIC3, CLPTM1L, CMTM3, CMTM7, CNGA3, CNGB1, CNP, COL5A1, COLGALT1, COLQ, CORO6, COXFA4, CRELD1, CSDC2, CTDSP1, CTU1, CUEDC1, CYB561, CYB561A3, CYP11A1, CYP17A1, CYTH4, DAGLB, DAPP1, DBNDD1, DBX1, DCUN1D2, DDX39B, DDX6, DENND1A, DIABLO, DLGAP3, DLL4, DOC2A, DPP6, DPP9, DR1, DRC4, DRD2, DTNA, DUSP18, E2F6, ECHS1, EEF2, EEFSEC, EGR4, EHMT1, EIF2AK1, ELAVL1, ELP3, EMX2, ENC1, ENTPD6, ENTR1, ERAL1, EVI5L, EVL, EXTL1, FAABTP, FADS2, FAM120B, FAM162B, FARP2, FARSB, FASN, FBF1, FBH1, FBXO21, FBXW5, FBXW8, FERMT1, FGD5, FGFR1, FKRP, FNTB, FOSB, FRMD4B, FRS3, FZD1, GAD1, GALNT17, GALNT9, GAS7, GATD1, GATD3, GIGYF2, GIT2, GJC2, GLS2, GNG7, GOLGA7, GOLT1A, GPC1, GPR146, GPR37L1, GPR6, GSDMC, GTPBP1, GZF1, H1-4, HDAC7, HEPACAM, HES2, HEYL, HGS, HIF3A, HK1, HM13, HMGA1, HMGXB3, HMOX2, HNF4G, HOXC11, HPCA, HPCAL1, HR, HSD17B12, HSDL1, HSPG2, HTR5A, IFRD2, IL21R, INPP5D, INPP5K, INSIG1, ISG20L2, ISOC2, JAG1, JAM3, JOSD1, KCNE4, KCNE5, KCNN4, KCTD10, KIF17, KIF3C, KLC1, KLC2, KLHL18, KPNA1, KPTN, KRT82, KRT85, LAMA5, LAMB2, LAMP1, LAMP5, LCN2, LHFPL2, LMOD1, LMX1B, LRPAP1, LRRC10, LRRC20, LRRC45, LRRC71, LRRK1, LSP1, MACROH2A1, MAGIX, MAN2A2, MAP2K5, MAP3K4, MAP4, MAPK8IP3, MARCHF8, MBOAT7, MCC, MEAK7, MED13L, MESD, MFGE8, MID1IP1, MIDEAS, MIEF1, MIER2, MKNK1, MOB3B, MOK, MON1B, MPRIP, MRPL57, MRPS2, MTA1, MTG1, MTMR3, MXD1, MYL9, MYO1D, MYO9B, MYOD1, NACC1, NAIF1, NAPA, NCAM1, NCS1, NDE1, NDRG1, NEU1, NKD1, NNAT, NOL12, NOSIP, NRBP2, NRGN, NRN1, NUDT16L1, OGDH, OPALIN, OSBP2, OSBPL10, OSBPL2, OSBPL5, OXLD1, P2RX3, P2RY13, PADI1, PALM2AKAP2, PANX2, PAOX, PARP11, PARP16, PATL1, PAX5, PCIF1, PDE11A, PDE2A, PDPK1, PDXP, PEA15, PGAP3, PHACTR1, PHKG1, PICK1, PIGR, PKIG, PKN1, PLBD2, PLCG2, PLEKHH1, PLXNB3, PMEPA1, POFUT3, POLR2D, POLR3A, POLR3D, POLR3H, PPFIA4, PPP1R18, PPP2R5C, PPP6R3, PRKCG, PRM1, PRR5, PRRT1, PRUNE1, PSME3IP1, PTMS, PTPN7, PYGM, QDPR, QTMAN, RAB11B, RAB15, RAB3IL1, RAB7A, RAB7B, RAB8A, RANBP3, RAP1GAP, RARG, RBFOX3, RBM33, RDH13, REEP4, RFX1, RFXANK, RGP1, RHOU, RIN3, RIPOR1, RNF126, RNF166, RNF4, RPA1, RPS6KA5, RPTOR, RUBCNL, SAC3D1, SAE1, SAYSD1, SCAMP4, SCAMP5, SCN1B, SDF4, SECTM1, SELENOO, SELENOW, SERPINE1, SFRP1, SFRP4, SFXN2, SGCA, SGSM2, SIGMAR1, SIK2, SKOR2, SLC12A5, SLC12A7, SLC13A3, SLC15A4, SLC25A22, SLC27A1, SLC27A5, SLC2A10, SLC2A4RG, SLC30A3, SLC38A12, SLC39A14, SLC48A1, SLC68A1, SLC6A20, SLC9A9, SLC9D1, SMAP2, SMG5, SMTN, SNX11, SOX13, SPATS2, SPI1, SPTB, SREBF1, STAG3, STMN3, STX18, STX1B, STXBP1, SUSD4, SUSD6, SYNJ1, TACR2, TADA2A, TADA3, TAGLN2, TAT, TAX1BP3, TBC1D14, TBC1D5, TBX21, TCEANC2, TEX261, TFAP2A, TFB1M, TFE3, TFEB, TGFBR2, TIMP1, TM9SF3, TMCC1, TMEM141, TMEM158, TMEM203, TMEM231, TMEM25, TMEM250, TMEM278, TMEM43, TMEM52, TMEM92, TNFSF18, TPK1, TRAFD1, TRMT61A, TUBA3E, TUBB4A, TWIST2, TXNL4B, UBAC1, UBE2I, UBE2L3, UBL4B, UFD1, UHRF1, UNC13D, UNC5A, UNC93B1, UNK, URAD, USP12, USP20, USP30, USP40, VAC14, VAMP1, VAMP8, VASP, VAT1, VGLL4, VPS4A, VPS53, VSIG10, VWA3B, WDR1, WDR45B, WDR48, WIPF3, WSCD1, XIRP1, YEATS2, YIPF2, YPEL3, ZC3HAV1, ZDHHC1, ZDHHC8, ZDHHC9, ZMIZ2, ZNF511, ZNF532, ZNF592, ZNF821

Column: pone.0249406.s001.xlsx-6532-Unnamed_2
Genes (1812): AACS, AARSD1, AATF, ABAT, ABCA3, ABCB10, ABCE1, ABCF2, ABCF3, ABCG1, ABCG4, ABCG8, ABHD17B, ABHD8, ACAA2, ACKR3, ACO1, ACSF3, ACSL5, ACTR1A, ACVRL1, ADAM19, ADAMTS2, ADAT1, ADCY6, ADGRD1, ADGRL2, ADGRL4, ADIPOQ, ADPGK, ADRA1A, AGGF1, AGK, AGPAT1, AGPAT5, AHCYL2, AK2, AK4, AK5, AKAP10, AKAP4, AKAP7, AKIRIN1, ALAS2, ALDH1A2, ALDH1L1, ALDH3A1, ALDH3A2, ALDH4A1, ALDH5A1, ALDH7A1, ALDH9A1, ALDOC, ALPK1, AMMECR1L, ANAPC1, ANGEL2, ANGPT2, ANGPTL2, ANGPTL8, ANKFY1, ANKRD27, ANKRD39, ANKRD40, ANKRD54, ANP32A, ANXA5, ANXA9, AOAH, AP2A2, AP3D1, AP3M1, AP3S2, APBA2, APBB1IP, APH1A, APLNR, APOA5, APRT, AQP1, AQP4, AREL1, ARFGAP2, ARFGEF1, ARFIP2, ARHGAP10, ARHGAP18, ARHGAP27, ARHGAP30, ARHGAP35, ARHGAP4, ARHGDIB, ARHGEF2, ARL4D, ARMC8, ARPP21, ARRDC4, ARSB, ASAP2, ASF1B, ASPHD1, ATG101, ATG4B, ATG9A, ATL1, ATP12A, ATP13A2, ATP1A1, ATP1A2, ATP2A2, ATP2A3, ATP5F1D, ATP6V0A1, ATP6V0E2, ATP6V1C1, ATP7B, ATP8B3, ATXN2L, ATXN7L1, AURKB, AXIN2, AZU1, B4GALT2, B4GALT7, BACC1, BACE1, BAG1, BAIAP2, BAZ1A, BBS4, BBX, BCAS4, BCAT2, BCCIP, BCL2L1, BCL2L11, BCL2L12, BCL2L2, BCL7B, BET1L, BFAR, BGN, BHLHE40, BICC1, BIN3, BLCAP, BLOC1S4, BNIP3L, BOD1L1, BORCS8, BRD9, BRPF1, BSDC1, BSG, BTBD10, BTBD19, BUB1, C1QTNF1, C1R, C2, C2CD2, C6orf89, C8A, CA13, CA3, CABS1, CACNB3, CACYBP, CAD, CALB2, CALCOCO1, CALHM2, CAMK1D, CAMK2A, CAMK2D, CAMK2N2, CAMKV, CAMSAP1, CAMTA1, CAP1, CAPN13, CAPN3, CARF, CARMIL1, CARNS1, CARS2, CASC3, CASP9, CASZ1, CAT, CAV1, CAVIN1, CAVIN2, CCDC137, CCDC180, CCDC3, CCDC88B, CCDC93, CCDC97, CCL21, CCL22, CCL28, CCN1, CCNE2, CCNG1, CCNQ, CCNY, CCT3, CD14, CD1A, CD1E, CD3D, CD40, CD5, CD82, CD8A, CD99L2, CDC25B, CDC42, CDC42BPB, CDC42BPG, CDC42SE1, CDCA7L, CDH15, CDH16, CDH23, CDHR2, CDK7, CDON, CDV3, CEACAM1, CEACAM19, CELF3, CELSR2, CEMIP2, CENPC, CENPK, CEP63, CERS5, CFAP100, CFAP418, CFAP61, CFAP97, CGN, CHCHD10, CHD1, CHD2, CHD5, CHEK1, CHMP1A, CHMP4B, CHMP4C, CHMP7, CHN1, CHRD, CHST4, CHUK, CHURC1, CIAO1, CIDEA, CIDEB, CIMAP1A, CINP, CIPC, CISH, CITED2, CLDN12, CLDN2, CLDN4, CLDN6, CLGN, CLIC3, CLIP1, CLMP, CLNS1A, CLU, CNDP1, CNEP1R1, CNGA3, CNGB1, CNNM4, CNOT7, CNOT9, CNRIP1, COL17A1, COL1A2, COL2A1, COL3A1, COL4A1, COL4A6, COL5A3, COL6A1, COL6A2, COL6A3, COL7A1, COL8A1, COLGALT1, COPS8, CORO6, CORO7, COX10, COX14, COX4I1, COX6A1, COX7A2L, CPE, CPLX3, CPSF4, CPTP, CRADD, CRBN, CRCT1, CREBL2, CREBZF, CRLS1, CRP, CRTC2, CS, CSDE1, CSE1L, CSNK1D, CSPG4, CSRP1, CST7, CT47B1, CTCF, CTDSP1, CTHRC1, CTNND1, CTSB, CTSD, CTSH, CTSZ, CUEDC1, CUL4A, CUL9, CUX2, CX3CR1, CXCR3, CYB561A3, CYP2B6, CYP2C18, CYP2R1, CYP2S1, CYP2U1, CYP4B1, CYP8B1, CYREN, CYSTM1, CYTH4, DAAM1, DAGLB, DAP, DAPK3, DBN1, DBNDD1, DCAF12, DCP1A, DCSTAMP, DCTD, DCTN3, DCTN4, DCXR, DDAH1, DDIT4L, DDR1, DDX31, DDX6, DEDD, DEFB1, DENND10, DENND1A, DENND4B, DGKA, DGKD, DHCR7, DHFR, DHRS1, DHX38, DIABLO, DIP2B, DKK3, DLG3, DLG5, DLX3, DLX4, DMP1, DMTF1, DMTN, DMWD, DNAJA2, DNAJA3, DNAJB13, DNAJB2, DNAJB9, DNAJC15, DNAJC18, DNAJC22, DNAJC25, DNAJC27, DNAJC30, DNALI1, DNASE1L2, DNM2, DOCK2, DOLPP1, DPH1, DPH2, DPH5, DPP6, DPP9, DPYSL2, DPYSL4, DPYSL5, DR1, DRAM2, DSG1, DSG2, DSG3, DSTYK, DTNA, DTNB, DUS1L, DUSP23, DUSP3, DYNLT1, DYNLT3, DYRK1B, E2F4, EAPP, ECEL1, EDN2, EDRF1, EEF1A2, EEF1G, EEIG1, EFHD1, EFHD2, EFNA1, EFNA2, EFNB1, EGLN3, EHD2, EI24, EID1, EIF2B1, EIF3B, EIF3I, ELAC2, ELAVL4, ELF3, ELMOD1, ELOVL1, EMC10, EME1, EMG1, EML3, ENC1, ENDOV, ENTPD8, ENTR1, EOGT, EPB41L3, EPHX3, EPM2A, ERAL1, ERGIC1, ERICH4, ERLIN1, ERP27, ERRFI1, ESRP1, ESYT1, ESYT2, ETNK2, ETV5, EVI5L, EXOC3, EXOC6, EXOSC10, EXTL1, EZH1, F11, F11R, F13A1, F3, F9, FAAP100, FADD, FAF2, FAM110A, FAM120B, FAM124B, FAM13A, FAM167A, FAM167B, FAM168B, FAM185A, FAM234A, FAM32A, FAM91A1, FANCI, FARP1, FAS, FASN, FATE1, FBH1, FBLIM1, FBLN5, FBN2, FBXL12, FBXL16, FBXL20, FBXO2, FBXO25, FBXO36, FBXO7, FCGR3A, FCHO1, FDFT1, FDXR, FEM1A, FEZ2, FGD5, FGF11, FGF12, FHIP1A, FHL2, FIBIN, FIS1, FIZ1, FKBP4, FKBP5, FKRP, FKTN, FMNL3, FMOD, FN3KRP, FNDC4, FNTB, FOLH1, FOSB, FOXP1, FRMD4A, FRZB, FSCN1, FSTL1, FSTL5, FTO, FTSJ1, FUT5, FXYD1, FXYD7, FZD1, G3BP2, GABARAP, GABARAPL1, GABBR1, GABPB2, GABRA1, GADL1, GAK, GAL3ST4, GALM, GALNT14, GALNT16, GAN, GARIN1A, GARIN1B, GARNL3, GAS7, GASK1B, GATA2, GATA4, GATC, GCDH, GCK, GCNT2, GFRA1, GGA1, GGA3, GGT5, GHITM, GIMAP7, GINS1, GINS4, GJC2, GJC3, GLCE, GLOD4, GLYR1, GMDS, GMEB2, GMFB, GNAL, GNAT1, GNB1, GNG7, GNGT2, GNPDA2, GNS, GOLGA1, GOLPH3, GON4L, GOSR2, GOT1, GPATCH3, GPC1, GPI, GPM6B, GPR183, GPR37, GPR37L1, GPR61, GPR62, GPR85, GPS1, GPX3, GPX5, GRAP, GRB10, GRHL1, GRHPR, GRTP1, GSDMA, GSG1L, GSPT1, GSS, GSTM1, GSTM2, GSTM4, GTF2F2, GUCY2F, GUSB, GYS1, GZF1, H1-3, H1-4, H2AC6, HABP4, HACD3, HAL, HAND1, HAO2, HBEGF, HBS1L, HCLS1, HDAC10, HDAC7, HEBP1, HECTD3, HEG1, HERC3, HEXA, HEXD, HEYL, HIF1AN, HIF3A, HK1, HLCS, HM13, HMG20A, HMG20B, HMGCL, HMOX2, HNRNPUL1, HOXA3, HOXA9, HOXB4, HP, HPCA, HPS4, HROB, HSD17B12, HSD17B7, HSP90B1, HSPA4, HSPB6, HTATIP2, HTR2A, HTR4, HYKK, IBA57, IDH1, IFFO1, IFI27, IFITM10, IFNAR2, IFNGR1, IFRD1, IFRD2, IFT22, IFT43, IFT70A, IGF1, IGF2, IGF2BP3, IGFBP2, IGFBP3, IKBKB, IKBKE, IKZF1, IL17F, IL1A, IL22RA1, IL6R, ILDR2, ILF3, IMP3, IMPA1, ING2, ING4, INPP5D, INPPL1, INVS, IPMK, IQCK, IRAG1, IRAK2, IRF1, ISG20L2, ISLR, ISY1, ITGA3, ITGA5, ITGA6, ITGB2, ITGB3BP, ITGB8, ITIH1, ITK, ITM2C, ITPKA, ITPRIP, JAG1, JAK3, JAM3, JARID2, JDP2, JKAMP, JOSD1, JPT1, JUNB, JUP, KBTBD2, KCNAB3, KCNB1, KCNJ10, KCNJ11, KCNMB1, KCNMB4, KCTD11, KCTD13, KCTD2, KCTD20, KDM2A, KDM3A, KDM3B, KDM4A, KDM6A, KIAA0319L, KIAA0930, KIAA1143, KIT, KLF10, KLF11, KLF15, KLF6, KLF8, KLHL17, KLHL18, KLHL2, KLHL21, KLHL31, KLHL40, KLK5, KPNA6, KREMEN1, KRI1, KRT222, KRT23, KRT32, KRT71, KRT75, KRT78, KRT79, KRT8, KRT80, KRT86, KYAT1, LAD1, LAMC1, LAMP2, LAMP5, LANCL1, LARS2, LAT, LAT2, LATS2, LBH, LCK, LDB3, LHFPL2, LHFPL4, LHX3, LIM2, LIMK2, LIMS2, LIN52, LIPI, LLGL1, LLGL2, LMAN2L, LMBR1, LONRF1, LONRF3, LPAR2, LPIN3, LPO, LPXN, LRATD1, LRRC10B, LRRC20, LRRC47, LRRC69, LRRC71, LRRFIP1, LRSAM1, LSM5, LSS, LTBP3, LTBR, LTO1, LY6E, LYG2, LYN, LYNX1, LYPD1, LYPD3, LYPLA1, LYRM4, LYST, LZTS2, LZTS3, MAB21L4, MAD1L1, MAD2L1, MAFG, MANBA, MAP1LC3A, MAP2K1, MAP3K11, MAP3K12, MAP3K5, MAP6, MAPDA, MAPK3, MAPK8, MAPRE3, MARCHF2, MARCHF3, MARF1, MARK1, MARVELD1, MASP1, MAT1A, MAT2A, MB, MBD6, MBLAC2, MBOAT7, MBTPS1, MC2R, MCAT, MCCD1, MCEMP1, MCHR1, MCM3, MCM7, MCOLN2, MDFI, ME2, MED13L, MED20, MED22, MED26, MED9, MEF2A, MEGF10, MEIS3, METAP1, METTL3, MFAP3, MFGE8, MFSD1, MGRN1, MGST2, MIER1, MIER2, MIOX, MIS18BP1, MKLN1, MKS1, MLPH, MLX, MMD, MMP15, MMP16, MMP2, MNAT1, MOB3B, MOB3C, MOGAT2, MON1B, MORC3, MOSMO, MPDZ, MPL, MPP1, MPRIP, MPZ, MPZL1, MRAP2, MRAS, MROH6, MRPL10, MRPL12, MRPL14, MRPL34, MRPL51, MRPS10, MRPS18A, MRPS2, MRPS21, MRPS34, MRRF, MRTFB, MS4A14, MTA3, MTCH2, MTF1, MTF2, MTFR1L, MTFR2, MTIF3, MTMR10, MTMR14, MTMR3, MTNAP1, MTSS1, MTUS2, MUC15, MVD, MVK, MX2, MXI1, MXRA8, MYADML2, MYD88, MYL3, MYL6, MYLIP, MYO10, MYO18A, MYO19, MYOM1, MYOT, MYOZ3, N4BP2L1, NAAA, NAB1, NABP1, NACC1, NADK, NAGA, NAP1L1, NAPB, NAT10, NAT14, NAV1, NBL1, NCAPG2, NCDN, NCF2, NCKAP1L, NCOA3, NCOA5, NDE1, NDEL1, NDOR1, NDP, NDRG4, NDST3, NDUFAF6, NDUFV3, NECAB3, NECAP2, NECTIN4, NEK6, NELL2, NENF, NET1, NF1, NFATC4, NFE2L1, NFIA, NGFR, NHERF2, NICN1, NINJ1, NKAPL, NKG7, NKX2-2, NLGN2, NLGN3, NLK, NME9, NMNAT2, NMT2, NNAT, NOD1, NOL12, NOL4, NOL6, NOLC1, NOP14, NPAT, NPEPL1, NPTX1, NR1D1, NR1I2, NR2C2AP, NRAP, NRAS, NRBP1, NRIP3, NRN1, NRSN2, NSD3, NSFL1C, NSG2, NSL1, NT5C2, NTNG2, NTPCR, NUAK2, NUDCD3, NUDT1, NUDT12, NUDT3, NUDT8, NUMBL, NUP188, NXNL2, NXPE4, OAS2, OCRL, OGDH, OMG, OPA3, OPALIN, OPCML, ORAI1, ORAI2, ORC6, ORMDL3, OSBPL10, OTUD5, OTULIN, OVCA2, OXTR, P2RX2, P2RX3, P2RX4, P4HA2, P4HB, PACSIN1, PALM2AKAP2, PAQR3, PAQR8, PARD6G, PARP11, PARP12, PATL1, PCED1B, PCF11, PCGF2, PCGF5, PCIF1, PCNX3, PCSK7, PCTP, PCYT2, PDCD1, PDE1A, PDE1B, PDE2A, PDE4B, PDE8A, PDGFB, PDGFRB, PDIA3, PDXDC1, PDZD11, PECAM1, PEG10, PELI1, PEX11A, PEX14, PEX26, PEX5, PEX7, PFKL, PFN1, PFN2, PGAM1, PGAP2, PGAP4, PGAP6, PGF, PGM5, PHACTR4, PHC2, PHF11, PHF13, PHF3, PHKG2, PHLDA2, PHPT1, PHYHIP, PI15, PI4KA, PI4KB, PIAS3, PIGN, PIGR, PIGU, PIGY, PIK3R2, PILRA, PISD, PITPNB, PKD2, PKIA, PKIB, PKIG, PKLR, PKNOX1, PLA2G12A, PLA2G2A, PLA2G4F, PLAC9, PLAU, PLCD3, PLCL2, PLD5, PLEKHA3, PLEKHB2, PLIN5, PLN, PLPBP, PLPP2, PLSCR4, PLVAP, PLXNB3, PLXND1, PMM2, PMP22, PMPCA, PNMA1, PNMA8A, PNOC, PNPLA1, PNPLA6, PNPLA7, PNRC2, POGK, POGZ, POLB, POLR1A, POLR1D, POLR2C, POLR3A, POLR3D, PON2, PPIE, PPIL1, PPIL4, PPM1K, PPP1R10, PPP1R12C, PPP1R14D, PPP2CA, PPP2R3A, PPP5C, PPP6R3, PPY, PRDM1, PRICKLE1, PRKCB, PRMT2, PRNP, PRP4K, PRPF38A, PRPH2, PRRG2, PRUNE2, PSAPL1, PSEN1, PSMG4, PTBP1, PTCD3, PTGIS, PTGS2, PTHLH, PTK7, PTP4A3, PTPN2, PTPN23, PTPN7, PTPRCAP, PTPRF, PTPRH, PTPRK, PTPRM, PTPRS, PTPRU, PUSL1, PXMP4, PYCR3, QKI, QPCTL, RAB11B, RAB12, RAB15, RAB1A, RAB26, RAB30, RAB35, RAB37, RAB39B, RAB3D, RAB3IL1, RAB40C, RAB4A, RAB5C, RAB6B, RAB7B, RAB8A, RAB8B, RABEP1, RABEP2, RABGAP1, RABGEF1, RABGGTA, RAD51AP1, RAD9A, RAI14, RANBP10, RANBP3, RAP2B, RAP2C, RAPGEF2, RASA3, RASD2, RASGEF1B, RASSF5, RAVER1, RBAK, RBFA, RBFOX3, RBMS2, RBP1, RBPMS2, RCC1L, RCSD1, RCVRN, RDH13, REEP5, RETREG2, RFC5, RFTN1, RFX7, RFXANK, RGS5, RGS7BP, RHBDD1, RHBDF2, RHOF, RHOQ, RICTOR, RILPL2, RIMS2, RIOK3, RIT1, RNASET2, RNF135, RNF14, RNF157, RNF185, RNF20, RNF217, RNF4, RNF43, RNF44, RNF7, ROGDI, RORB, RPAP3, RPH3A, RPH3AL, RPL18A, RPL35, RPRD1A, RPRM, RPS6KA2, RPS6KA5, RPS6KC1, RRM2, RRM2B, RSAD2, RSPRY1, RTF1, RTN2, RTN4, RUSC1, RXFP2, RXRG, S100B, S1PR2, S1PR3, SAC3D1, SAE1, SALL2, SARM1, SARS2, SATB1, SC5D, SCAF11, SCAMP2, SCAMP5, SCARA3, SCARA5, SCARB1, SCARB2, SCN2A, SCN2B, SCNN1G, SCO1, SCRN1, SDR9C7, SEC22B, SEC31B, SELENOS, SELENOT, SELP, SELPLG, SEMA4D, SEMA4F, SEMA4G, SEMA6A, SEMA6D, SENP2, SEPTIN3, SEPTIN6, SERAC1, SERPINB2, SERPINB5, SERPINF2, SERPING1, SETD6, SETMAR, SEZ6, SF3B1, SF3B3, SFRP1, SFSWAP, SFT2D1, SFTPB, SFXN2, SGO1, SGPP1, SGSM1, SH2D4A, SH2D6, SH3GLB2, SHC3, SHE, SHISA5, SHMT1, SIDT2, SIN3B, SINHCAF, SIPA1, SIRT7, SIX6, SKOR2, SLA, SLAMF1, SLAMF6, SLC10A7, SLC12A5, SLC12A7, SLC13A3, SLC16A2, SLC16A3, SLC16A6, SLC19A2, SLC1A1, SLC1A4, SLC22A23, SLC24A1, SLC25A13, SLC25A29, SLC25A30, SLC25A32, SLC25A34, SLC25A38, SLC25A39, SLC25A43, SLC25A44, SLC25A48, SLC2A3, SLC2A6, SLC30A3, SLC34A1, SLC35A2, SLC35A3, SLC38A10, SLC38A12, SLC39A1, SLC39A13, SLC39A14, SLC39A3, SLC3A1, SLC41A1, SLC41A3, SLC43A2, SLC46A3, SLC48A1, SLC49A4, SLC4A11, SLC4A7, SLC66A3, SLC6A1, SLC6A12, SLC6A15, SLC6A19, SLC6A20, SLC6A7, SLC6A9, SLC71A2, SLC75A1, SLC7A3, SLC7A6, SLC8B1, SLC9A5, SLC9A9, SLCO1A2, SLTM, SMAD4, SMAD5, SMG1, SMG5, SMIM1, SMPD3, SMPD4, SMPX, SMYD1, SMYD5, SNAI2, SNAP23, SNAP25, SNAP29, SNAPC4, SNAPIN, SNX10, SNX12, SNX20, SNX22, SNX27, SNX3, SNX5, SORBS2, SORL1, SOX13, SP2, SP7, SPAG9, SPARCL1, SPATA7, SPECC1L, SPINT1, SPN, SPNS3, SPOCK1, SPON1, SPPL3, SPRY4, SPRYD7, SPSB1, SPTB, SPTBN1, SPTBN4, SPTLC2, SRRD, SRSF2, SRSF6, SS18L1, SSNA1, SSR1, SSRP1, ST6GAL2, ST6GALNAC1, ST6GALNAC2, ST8SIA6, STAP1, STAR, STARD7, STAT3, STIM1, STIMATE, STK26, STK33, STK38L, STMN1, STMN3, STOM, STPG1, STRAP, STX18, STX1A, STX5, STX6, STX7, STXBP1, STXBP4, SULF2, SUMF1, SUMO3, SUPT4H1, SUPT7L, SUPV3L1, SURF2, SUSD2, SV2A, SYCE1, SYNC, SYNGAP1, SYNGR3, SYNRG, SYP, SYT17, SYT4, SYT5, SYTL2, TACR3, TAF11, TAF8, TAGLN, TAGLN2, TALDO1, TAPBP, TBC1D16, TBC1D19, TBC1D20, TBC1D9B, TBCEL, TBPL1, TBX19, TBX21, TBXA2R, TCF12, TCF7, TCHHL1, TCTN1, TEAD3, TERF1, TESC, TESK1, TESPA1, TEX261, TEX264, TFAP2A, TFB1M, TFDP1, TFEB, TGFBR2, TGFBRAP1, TGM2, TGOLN2, THAP11, THBD, THEM6, THY1, TICAM2, TICRR, TIMCC, TIMM22, TIPE1, TIPE2, TJAP1, TJP2, TK1, TKFC, TLCD5, TLE3, TM4SF4, TMBIM4, TMCC1, TMED1, TMEM106A, TMEM109, TMEM115, TMEM120B, TMEM129, TMEM138, TMEM141, TMEM150A, TMEM156, TMEM163, TMEM178A, TMEM184A, TMEM184B, TMEM204, TMEM218, TMEM220, TMEM229B, TMEM231, TMEM237, TMEM25, TMEM250, TMEM278, TMEM37, TMEM42, TMEM51, TMEM52, TMEM54, TMEM63A, TMEM81, TMEM87A, TMEM8B, TMEM9B, TMSB10, TMTC1, TNFRSF10D, TNFRSF1A, TNFRSF21, TNFRSF6B, TNPO1, TNRC6A, TOB2, TOMM34, TOPORS, TPM4, TRAF1, TRAIP, TRAPPC2L, TRAPPC9, TRARG1, TRAT1, TREM2, TRIM11, TRIM2, TRIM37, TRIM46, TRIM47, TRIM6, TRMT61A, TRPM4, TRPV4, TSC22D4, TSPAN11, TSPAN14, TSPAN17, TSPAN5, TSPAN7, TSPAN9, TSPYL1, TSPYL4, TTC39C, TTC4, TTC7B, TTC9, TTC9C, TTPAL, TTYH1, TUBAL3, TUFM, TWSG1, TXNL4B, TYK2, TYW2, UBA6, UBASH3B, UBB, UBE2G1, UBE2I, UBE2Z, UBL3, UBN1, UBOX5, UBQLN3, UBR5, UBTD1, UCHL5, UGT8, UNC119, UNG, UNK, UPF3A, UPF3B, UPK3B, UPP2, UQCC2, USP10, USP12, USP18, USP22, USP28, USP30, USP40, USP46, USP9Y, UTP25, VAC14, VAMP5, VASH2, VAV3, VCF1, VCL, VCP, VEGFD, VEZF1, VGLL2, VIPAS39, VIPR1, VKORC1, VMA21, VMA22, VOPP1, VPS25, VPS26A, VPS26B, VPS26C, VPS37A, VSIG1, VSNL1, VWA1, VWA8, WARS1, WASF3, WDFY2, WDR43, WDR45B, WDR48, WDR75, WHAMM, WIPF1, WNT2, WNT3A, WSCD1, WWP2, XIRP1, XKR8, XPO7, XRRA1, YBX3, YIPF6, YPEL1, YTHDF1, ZACN, ZBTB43, ZBTB8A, ZBTB9, ZC3H10, ZC3HAV1, ZDHHC5, ZDHHC6, ZFAND2A, ZFAND4, ZFAND5, ZFP3, ZFP36L1, ZFYVE16, ZGPAT, ZHX1, ZMAT4, ZMAT5, ZMIZ2, ZMYND19, ZMYND8, ZNF148, ZNF174, ZNF19, ZNF2, ZNF274, ZNF304, ZNF34, ZNF341, ZNF383, ZNF385A, ZNF408, ZNF410, ZNF500, ZNF75A, ZNF76, ZNRF2, ZSCAN2, ZYX, ZZEF1, ZZZ3

Column: pone.0249406.s001.xlsx-7858-Unnamed_1
Genes (146): AACS, ABCC5, ABCC9, ADAMTS2, ADGRD1, AGPAT4, AIFM2, ALOX12, ALPL, ANAPC13, ANKMY2, ANKRD40, APP, AQP4, ARL6, ARMC7, ASH1L, ATF7, ATP6V1G1, CALU, CAMK2N1, CCDC3, CCR1, CD200R1, CDC7, CEP120, CNOT9, COLQ, CPNE3, CREBRF, CTTN, CYP2U1, DAPK3, DBX2, DEK, DHRS12, DUSP3, EDNRA, EFHD2, ENDOV, EPAS1, EPHX2, ERLIN1, FABP5, FAM117B, FAM50A, FASN, FBXL15, FBXO7, FCGRT, FGD5, GIGYF2, GTF2A1, H2BC21, HES1, HNRNPDL, HPS1, IFT54, ILDR1, JUNB, KCNIP2, KCTD10, KCTD13, LARS2, LHFPL2, LHX2, LIPA, LRRC47, LRRC63, LSS, MAGOHB, MAP3K7, MARVELD1, MBD1, MEF2A, MOSPD2, MRPL54, MTERF4, MYO10, MYOD1, MZT1, NAT1, NET1, NHERF4, NHLRC3, NRAS, NUSAP1, OSR1, OXA1L, PALM2AKAP2, PARP4, PEX5, PLCB4, PLIN5, PPIL4, PTS, RAB38, RAB4B, RAB8B, RBBP7, RBM4B, RGS16, RPL37A, RPRD1B, RRP36, S1PR2, SELENON, SELENOT, SFRP2, SGO1, SIK3, SKAP2, SLC17A7, SLC22A3, SLC25A26, SLC37A2, SLC38A9, SNX16, SNX2, SORT1, SRSF2, STARD13, STMN3, TBC1D14, TCEAL1, TECTB, THEMIS, THG1L, TICAM2, TLCD5, TM6SF1, TMEM222, TMEM70, TNKS, TRIB2, TSPYL2, TUBAL3, TXNDC12, UBE2G1, UBE2W, UBL3, XPO1, YIPF6, ZNF34, ZNF408, ZPBP2

Column: pone.0249406.s001.xlsx-7858-Unnamed_2
Genes (1335): ABCC5, ABCD1, ABHD14B, ABHD2, ABI3, ABT1, ACAA2, ACAT2, ACBD3, ACE2, ACLY, ACOT11, ACSL5, ACTR3B, ACVR1, ACVR2A, ADAM19, ADAMTS1, ADD3, ADGRF5, ADGRL4, ADK, ADORA1, ADSS2, AFM, AGFG1, AGGF1, AGMAT, AGPAT5, AHCYL2, AHSA1, AK3, AK5, AKAP7, AKIRIN1, ALG10, ALOX5, AMACR, AMIGO1, ANGEL2, ANGPTL5, ANHX, ANK3, ANKIB1, ANKLE2, ANKRD13C, ANKRD16, ANKRD17, ANKRD46, ANKRD55, ANO4, ANXA3, AOAH, AP2M1, AP3M1, APAF1, APLF, APOLD1, APP, APPL2, APTX, AQP1, AQP4, AQP8, ARFIP2, ARHGAP10, ARHGAP18, ARHGAP24, ARHGAP25, ARHGAP36, ARHGEF2, ARL6, ARLN, ARMCX3, ARPC5, ASAP1, ASB3, ASB8, ASF1B, ASH1L, ASPA, ASPN, ATAD2B, ATF1, ATF3, ATG14, ATG9A, ATOH1, ATP1B4, ATP2C1, ATP6AP2, ATP6V0A4, ATP6V0E2, ATP6V1A, ATP6V1D, AVIL, AZIN1, B3GNT2, B4GALT2, B4GALT4, B4GALT6, BAG4, BARD1, BCAR3, BCL7B, BET1L, BICD1, BLCAP, BLOC1S4, BLVRA, BPI, BTBD10, BTC, BTG3, C1GALT1, C5AR2, C7, CA1, CA13, CA5B, CACNB2, CALHM4, CALU, CAMLG, CAMTA1, CAPN8, CAPZA2, CARF, CARMIL1, CASC3, CASP6, CASP9, CAST, CAVIN1, CBR4, CCDC14, CCDC170, CCDC171, CCDC43, CCDC69, CCDC73, CCDC85A, CCDC93, CCDC97, CCL11, CCL19, CCL3, CCL5, CCN1, CCNDBP1, CCNG2, CCNI, CCNL1, CCNT2, CCR4, CCSER1, CD109, CD1A, CD1E, CD247, CD46, CD55, CD58, CD8A, CDADC1, CDC16, CDC27, CDC42BPA, CDCA7L, CDH2, CDIPT, CDKN1A, CDKN2C, CDNF, CDON, CDS2, CELF3, CELF4, CEMIP2, CENPL, CENPN, CENPO, CENPQ, CENPW, CEP120, CEP20, CEP70, CEP85L, CEP97, CES4A, CFAP58, CFAP97, CFTR, CGGBP1, CHAC1, CHAC2, CHEK1, CHKA, CHN1, CHODL, CHORDC1, CHRNA1, CHST10, CHST2, CIBAR1, CILK1, CIMAP1A, CIPC, CITED2, CLDN18, CLDN19, CLEC1A, CLGN, CLIP1, CLTA, CLUL1, CMPK1, CMTM6, CNDP1, CNIH1, CNKSR3, CNMD, CNNM4, CNOT6, COBL, COL11A1, COL17A1, COL2A1, COL8A1, COL9A3, COLEC12, COLQ, COMMD7, COQ9, CORO6, COX10, COX19, COX7C, CPE, CPEB3, CPEB4, CPNE3, CPNE8, CPTP, CREBRF, CREBZF, CRISP3, CRP, CRYL1, CRYZ, CS, CSDE1, CSE1L, CSNK1G1, CSNK1G3, CSPG4, CST9L, CSTF2, CT47B1, CTCFL, CTNNA1, CTNS, CTSA, CUEDC1, CUX2, CWC15, CWC25, CXCL10, CXCL14, CYB5R1, CYB5R5, CYBB, CYP19A1, CYP2U1, CYP3A4, CYTIP, DAAM1, DAB2, DAP, DBF4, DBT, DBX1, DCAF12, DCLK1, DCN, DCPS, DDAH1, DDX47, DEK, DENND10, DFFA, DGKB, DHCR24, DIAPH3, DIP2A, DIRAS2, DKK1, DLL4, DLX5, DMRTC2, DNAAF10, DNAH12, DNAH5, DNAI3, DNAJA1, DNAJB9, DNAJC21, DNAJC27, DNAJC6, DOC2A, DOCK11, DPF2, DPH3, DPH6, DPYSL2, DSC1, DSC3, DSCC1, DSG1, DSG2, DSN1, DSP, DTNA, DTX3L, DYNLL2, EAPP, EBAG9, ECHDC1, EDEM1, EDEM2, EDN1, EDNRA, EFHD2, EIF1B, EIF2A, EIF4A2, EIF4G2, EIF5, ELAVL4, ELF1, ELF5, ELOC, ELOVL4, ELP4, EMX2, ENC1, ENPEP, ENPP4, EOGT, EPB41L3, EPB41L4A, EPC2, ERAP1, ERAP2, ERCC6L2, ERG, ERLEC1, ERLIN1, ERO1A, ESCO2, ESD, ESRP1, ETF1, ETV5, EXOC6, EXOSC10, EXTL1, F13A1, F2RL2, FAIM, FAM107B, FAM124B, FAM162B, FAM184B, FAM228B, FAM3A, FANCI, FAR2, FARP1, FAS, FBXL2, FBXO22, FBXO25, FBXO36, FCHO2, FEM1A, FEM1C, FERMT1, FGFR2, FGGY, FIBIN, FKBP14, FKBP1A, FLACC1, FLNB, FLOT1, FLVCR1, FMO5, FOXP1, FOXS1, FRMD4B, FRZB, FSTL1, FUBP3, FUNDC2, FUT8, FYN, FZD1, FZD3, FZR1, G2E3, G3BP2, GABARAPL1, GABPB2, GABRA1, GADD45A, GADL1, GART, GAS7, GCNT2, GDAP1, GDAP2, GDI2, GGCX, GH1, GHITM, GHRHR, GIGYF2, GIMAP7, GINS3, GINS4, GIPC2, GJA1, GJA5, GLCE, GLRX, GLT8D2, GLTP, GLUD1, GMEB2, GNAI1, GNAL, GNAT2, GNB5, GNG10, GNPDA2, GNPTG, GOLGA4, GOLM2, GPAM, GPATCH2, GPD1L, GPM6B, GPR176, GPR183, GRAMD2A, GRB14, GRHL1, GRIA2, GRK5, GRPEL1, GSDMC, GSDME, GTF2A2, GTF2H1, GUCY1B1, GZMA, H1-3, H2BC21, H3-3A, HABP2, HABP4, HACD4, HACE1, HACL2, HADHB, HAGH, HAL, HAO1, HAPSTR1, HARS2, HAUS2, HAUS5, HCFC2, HDHD2, HEATR1, HELLS, HES2, HEY2, HIF1AN, HINT1, HLCS, HMG20A, HMGA1, HMGB1, HMGCS2, HMGN4, HNRNPLL, HNRNPM, HNRNPU, HOMER1, HOXA3, HOXC4, HPCAL4, HPRT1, HSD17B7, HSDL1, HSDL2, HSPA8, HSPB8, HSPH1, HTR4, IDO1, IFI44L, IFIT5, IGF2, IGFBPL1, IL1RAP, IL33, IL36RN, IL37, ILDR2, INPP5K, INTS4, IPMK, IPO5, IPO8, IPO9, IRAG1, IRF1, IRX2, ISCA2, IST1, ITCH, ITGB6, ITIH5, ITK, ITSN2, IZUMO4, JAK1, JAK3, JAM2, JCHAIN, JMY, KANK4, KAT7, KATNA1, KBTBD2, KCNA2, KCNAB1, KCNC4, KCNJ10, KCNJ8, KCTD20, KCTD7, KDM3A, KERA, KHDC4, KIF3B, KIT, KLHL2, KLHL20, KLHL27, KLRC1, KPNB1, KRR1, KRT18, KRT79, KRT82, KRTAP1-1, L3MBTL3, LAMA2, LANCL1, LAPTM5, LAX1, LCORL, LDHA, LGALS3BP, LGI2, LHCGR, LHFPL2, LHFPL4, LIG4, LIMA1, LIMCH1, LIN52, LIN7C, LIPA, LIX1, LMBR1, LMO4, LMO7, LMTK2, LONRF3, LOX, LRIF1, LRP12, LRRC10, LRRC57, LRRC71, LRRC8D, LSM5, LSM7, LTN1, LUC7L3, LYN, LYPLA1, LYPLAL1, LZTS3, MAD2L1, MAFF, MAN2A2, MAN2C1, MANBA, MAPK10, MAPK8, MARCHF7, MARCHF8, MARK1, MAT2A, MAVS, MBIP, MBLAC2, MCEMP1, MDFIC, MED19, MED26, MEF2A, MEOX2, MET, METTL21A, METTL9, MFAP3, MFAP4, MFAP5, MFSD1, MGST2, MIA3, MICU2, MID1, MIEF1, MIER1, MINAR2, MINDY3, MIS12, MKNK1, MMD, MMP2, MOB1A, MOB4, MON1B, MORN2, MPDU1, MPDZ, MPZL3, MRAP2, MRE11, MRM2, MRO, MRPL13, MRPL14, MRPL15, MRPS2, MRPS6, MRS2, MRTFB, MSANTD4, MSR1, MSRB2, MTCH2, MTDH, MTERF2, MTHFD2, MTHFR, MTHFS, MTMR2, MTMR4, MTMR6, MTSS1, MXD1, MYB, MYBPC1, MYCBP2, MYF5, MYH10, MYL12B, MYNN, MYOF, N4BP2L1, NAA15, NAA60, NABP1, NACC1, NAPB, NCALD, NCAM2, NCAPD3, NCAPG2, NCDN, NCK2, NCOA7, NDE1, NDEL1, NDFIP2, NDRG1, NDRG3, NDST1, NDUFAF6, NDUFS1, NDUFS2, NECAP1, NEDD1, NEDD9, NEIL2, NEK4, NETO1, NEUROD1, NFKBIZ, NFYA, NFYB, NGRN, NHERF4, NIPAL2, NKRF, NLRX1, NME1, NMT2, NOP10, NOSIP, NPAT, NPC2, NPEPL1, NR1H4, NRBP1, NRBP2, NSL1, NSUN3, NT5C2, NUAK2, NUDT4, NUDT7, NUF2, NUMBL, NUP58, NUS1, NXT2, OCIAD2, OGDH, OLFML2B, OLR1, OSBPL11, OSTF1, OSTM1, OTUB2, OTUD4, P2RY12, P3H4, PABPC1, PABPC4, PACSIN2, PAIP2, PAK6, PAM, PANK3, PARK7, PAXBP1, PBLD, PBRM1, PCDH18, PCDHA13, PCDHB11, PCGF2, PCGF5, PCMTD1, PCMTD2, PCNA, PCNP, PCSK1, PCTP, PDE1A, PDE4B, PDE5A, PDGFD, PDGFRA, PDHA1, PDK4, PDLIM5, PDZD8, PEA15, PECAM1, PERP, PEX11B, PFN2, PGM2L1, PGM5, PGPEP1, PHACTR4, PHAX, PHF2, PHF23, PHF3, PHLDB3, PHYHIPL, PI4K2A, PID1, PIGN, PIK3IP1, PIP4P1, PISD, PKD2, PKIA, PKIB, PLCD4, PLCL2, PLCZ1, PLEKHB1, PLEKHF2, PLIN1, PLOD2, PLP1, PLPP1, PLRG1, PLSCR4, PLXDC1, PNMA2, PNN, POFUT2, POGLUT1, POLD3, POLR1F, POLR2K, POLR3K, PON3, POU2AF1, POU6F2, PPARG, PPARGC1A, PPIE, PPM1A, PPP1CB, PPP1R16B, PPP1R8, PPP2CA, PPP2R3A, PPP6R1, PPP6R3, PRCP, PRDM1, PRDM6, PRDM8, PRDX3, PREX2, PRG4, PRKAA1, PRKCB, PRND, PRNP, PRPF38B, PRPSAP1, PRRG2, PRRG4, PRSS23, PRSS8, PRUNE2, PSMC3IP, PSMC6, PSME3IP1, PTDSS1, PTGER2, PTGER4, PTHLH, PTK7, PTN, PTPN11, PTPRZ1, QPCT, RAB10, RAB22A, RAB30, RAB32, RAB3GAP1, RAB40B, RAB6A, RAB8B, RABGAP1L, RABL3, RAC2, RAD1, RAD23B, RAD51AP1, RAD52, RAD9B, RANBP2, RANBP9, RAP2A, RAP2B, RAP2C, RAPGEF2, RAPGEF4, RASA1, RASAL3, RASD1, RASL11B, RB1, RBBP5, RBFOX1, RBFOX2, RBL2, RBM11, RBM12, RBM17, RBM7, RCAN3, RCBTB2, RCC2, RCN1, RCSD1, RECQL, REEP1, REEP5, RERG, REV1, RFC1, RFC5, RFX7, RFXAP, RGS16, RGS4, RGS5, RGS7BP, RHBDD1, RHOD, RHOT1, RICTOR, RILPL1, RILPL2, RIMKLB, RIMS2, RIOK2, RIOK3, RNASE4, RNF111, RNF125, RNF128, RNF135, RNF14, RNF166, RNF168, RNF185, RNF4, ROBO1, RPA2, RPE65, RPL19, RPL21, RPL35, RPP14, RPRD1A, RPRD1B, RPRM, RPS6KA5, RRN3, RSAD2, RSPH1, RSPRY1, RTCA, RTN4, RUBCNL, RUNDC3B, S1PR1, S1PR2, S1PR3, SACM1L, SARNP, SASH3, SAXO1, SBNO2, SCAMP5, SCARB1, SCARB2, SCEL, SCN2A, SCO1, SEC23A, SEC24A, SELENOS, SEMA6D, SENP6, SENP7, SEPTIN7, SERINC3, SERPINA5, SERPINA7, SERPINE1, SERTAD4, SETD9, SETMAR, SF3A3, SF3B1, SFRP1, SFT2D2, SFTPA1, SFTPC, SGCB, SGCE, SGK1, SGK3, SGPL1, SH2D2A, SH3BGRL, SH3RF2, SHMT1, SHOC2, SHPRH, SHTN1, SIAH1, SIKE1, SIPA1L1, SIRT1, SKA2, SKAP2, SKP1, SLAIN1, SLBP, SLC12A4, SLC14A1, SLC16A7, SLC17A6, SLC19A2, SLC1A1, SLC1A3, SLC1A4, SLC25A30, SLC25A44, SLC25A51, SLC27A2, SLC2A3, SLC30A5, SLC31A1, SLC33A1, SLC35A1, SLC35A3, SLC35D1, SLC38A11, SLC38A2, SLC38A5, SLC38A9, SLC39A9, SLC40A1, SLC49A4, SLC4A7, SLC52A3, SLC6A9, SLC7A8, SLCO1A2, SLCO6A1, SLMAP, SMAD5, SMAP2, SMARCA2, SMG8, SMNDC1, SMOC1, SMTNL2, SNAI2, SNAP23, SNAP25, SNF8, SNN, SNRPA, SNTG1, SNX10, SNX16, SNX18, SNX19, SNX5, SOCS4, SORL1, SP3, SPARC, SPAST, SPATA18, SPATS2, SPATS2L, SPIN1, SPOCK1, SPP2, SPRED1, SPRY1, SPRY2, SPRYD4, SPTSSA, SRD5A1, SRP72, SRSF1, SRSF2, SRSF6, SSBP3, ST13, ST18, ST3GAL6, ST6GALNAC2, ST7, ST8SIA6, STARD13, STAT2, STC1, STK38, STK38L, STMN2, STON1, STRIP1, STX12, STX6, STXBP3, SUB1, SUCLA2, SUGT1, SULT2A1, SUMO2, SUPT7L, SV2B, SVOPL, SYCP3, SYNE2, SYNPR, TACR3, TAF11, TAF13, TAF7, TAF8, TALDO1, TANK, TAPBPL, TAX1BP1, TBC1D12, TBC1D19, TBCEL, TBL1XR1, TBXAS1, TCAF2, TCF12, TCF3, TCHHL1, TDRD6, TDRD7, TECRL, TELO2, TFCP2, TFE3, TFG, TGFB3, TGFBR2, TGM5, TGOLN2, THAP10, THAP11, THAP6, THBS1, THEM4, THG1L, THRSP, TIMM9, TIPE1, TIPIN, TJP2, TLCD5, TLE4, TM7SF3, TM9SF2, TM9SF3, TM9SF4, TMCC1, TMED5, TMEM117, TMEM144, TMEM156, TMEM167A, TMEM167B, TMEM170A, TMEM184B, TMEM192, TMEM215, TMEM218, TMEM237, TMEM25, TMEM250, TMEM278, TMEM38B, TMEM41A, TMEM44, TMEM64, TMOD1, TMOD2, TMPRSS2, TMX1, TMX3, TMX4, TNFSF18, TNKS, TOP2B, TOPORS, TOR1AIP2, TP63, TPD52L2, TPM4, TPRKB, TRAPPC12, TRAPPC2L, TRAPPC4, TRARG1, TRAT1, TRIAP1, TRIB2, TRIT1, TRMT13, TRMT5, TSC22D1, TSC22D2, TSEN15, TSG101, TSGA10, TSKU, TSNAX, TSPAN2, TSPYL1, TSPYL2, TTLL11, TUBA4A, TUBB2B, TUFM, TULP3, TVP23B, TXNRD1, TYW3, UBA2, UBA5, UBA6, UBAC2, UBD, UBE2A, UBE2D1, UBE2G1, UBE2N, UBE2Q1, UBE2Z, UBE3D, UBL3, UFD1, UGT3A1, ULK2, UMOD, UNC45B, USP10, USP12, USP14, USP46, USP48, USP8, USP9Y, UTP15, VAPA, VCF1, VEGFD, VGLL2, VMA12, VMA21, VMA22, VMP1, VOPP1, VPS26A, VPS35, VPS36, VPS45, VSTM1, VTA1, VWA3B, WASF3, WASL, WDHD1, WDR45, WEE1, WFIKKN2, WNT16, WSB1, WWP2, XPNPEP3, XRCC2, XRCC4, YAF2, YEATS4, YIPF4, YIPF5, YIPF6, YIPF7, YME1L1, YPEL3, YTHDF2, YTHDF3, YWHAB, ZAR1, ZBTB6, ZC3H15, ZC3H8, ZDHHC17, ZDHHC3, ZDHHC6, ZFAND1, ZFAND3, ZFAND4, ZFAND5, ZFAND6, ZFP36L1, ZFP64, ZFYVE27, ZKSCAN8, ZMYND11, ZMYND8, ZNF135, ZNF177, ZNF181, ZNF341, ZNF367, ZNF423, ZNF502, ZNF527, ZNF567, ZNF583, ZNF644, ZNF655, ZNF706, ZNF740, ZP4, ZSCAN12, ZSCAN21
